Source: Rummagene, which extracts columns of genes from supplementary tables. Genes are given as human symbols even where the study used another organism, and not in the table's order.

Genes (9): CCL2 CXCL10 IL10 IL15 IL18 IL2 IL6 IL7 TNF
Column: v1.xml-Table_1-Markers

Paper: PMC5570445
